Paper: PMC6342649
Source: Rummagene, which extracts columns of genes from supplementary tables. Genes are given as human symbols even where the study used another organism, and not in the table's order.

Column: v1.xml-Table_1-Category; v1.xml-Table_2-Variable
Genes (17): ARG1, CD274, CEACAM1, CSF1, CTLA4, ICOS, IDO1, IL10, IL6, LAG3, MTOR, PDCD1LG2, PVRIG, SLC16A7, STAT3, TGFB1, TIGIT
